Paper: PMC11284564
Gene lists read by software from the paper's tables and supplementary files (Rummagene). Names were converted to human gene symbols, whatever the organism studied; row order is not kept.

Column: main.nxml-Table_1-Gene_name
Genes (6): FBXL20, HNF4G, LRRC10B, PPIP5K2, PRC1, TFR2

Column: main.nxml-Table_2-Gene_name
Genes (10): ABO, ACOT2, ADAM33, GSDMB, INHBA, MTMR6, PDX1, PGAP3, SMC2, STARD3
